Paper: PMC11362609
Gene lists read by software from the paper's tables and supplementary files (Rummagene). Names were converted to human gene symbols, whatever the organism studied; row order is not kept.

Column: PRP2-12-e70002.nxml-TABLE_2-Isoenzymes
Genes (8): CYP1A2, CYP2A6, CYP2C19, CYP2C8, CYP2C9, CYP2D6, CYP2E1, CYP3A4
